Paper: PMC12452446
Gene lists read by software from the paper's tables and supplementary files (Rummagene). Names were converted to human gene symbols, whatever the organism studied; row order is not kept.

Column: IFSO_11_2561501.nxml-Table_1-Gene
Genes (39): AMER1 ASPSCR1 BTK CDKN2A CHEK1 CUL3 EPHA3 EPHA5 EZH2 FGF10 FH GATA2 HGF IKZF1 IL7R KDR KEAP1 KLHL6 LRP1B MAF NTRK3 PAX5 PCLO PGR PIK3CB PIK3CG PRKDC RANBP2 RUNX1T1 SDHA SF3B1 SMARCA4 SOX2 SPTA1 STK11 TAF1 TEK TOP2A WNK1
